Paper: PMC6456006
Source: Rummagene, which extracts columns of genes from supplementary tables. Genes are given as human symbols even where the study used another organism, and not in the table's order.

Column: evz057.nxml--Gene
Caption: pigmentation GWAS (Stokowski et al. 2007; Liu et al. 2015; Crawford et al. 2017). **Table 2**  Follow-Up of Genome-Wide Significant Signals Described in Previous StudiesSLC45A2IRF4DDB1TKFCTMEM138TYROCA2HERC2MC1R/DEF8Upstream of MFSD12
Genes (8): DDB1, HERC2, IRF4, OCA2, SLC45A2, TKFC, TMEM138, TYR
